Paper: PMC4404496
Gene lists read by software from the paper's tables and supplementary files (Rummagene). Names were converted to human gene symbols, whatever the organism studied; row order is not kept.

Column: v1.xml-Table_2-ACMG_genea
Genes (56): RET MYH11 APOB KCNQ1 RB1 BRCA1 DSG2 TPM1 VHL NF2 MLH1 SDHB MYBPC3 PRKAG2 PTEN TNNT2 MUTYH ACTA2 DSP DSC2 BRCA2 MYL3 TSC1 COL3A1 MYL2 SDHAF2 TSC2 TMEM43 PCSK9 GLA APC STK11 CACNA1S MEN1 MSH2 LMNA MYLK PMS2 WT1 TNNI3 RYR2 SCN5A FBN1 MSH6 MYH7 TGFBR1 PKP2 TP53 SDHD RYR1 SMAD3 SDHC TGFBR2 LDLR KCNH2 ACTC1
